Source: Rummagene, which extracts columns of genes from supplementary tables. Genes are given as human symbols even where the study used another organism, and not in the table's order.

Genes (5): TRPC4, TRPM2, TRPM7, TRPV2, TRPV4
Column: mmc1.pdf-5-TRPC1

Paper: PMC12210324
